Paper: PMC10132032
Source: Rummagene, which extracts columns of genes from supplementary tables. Genes are given as human symbols even where the study used another organism, and not in the table's order.

Column: v1.xml-Table_1-TargetGene
Genes (19): ATM, BCL2L11, BRCA2, BRD9, ERBB4, ERG, EZH2, FGFR1, GLDC, IL5RA, MCL1, MDM2, MDM4, MKNK2, PKM, SRSF3, STAT3, TRA2B, USP5
